Paper: PMC6109052
Gene lists read by software from the paper's tables and supplementary files (Rummagene). Names were converted to human gene symbols, whatever the organism studied; row order is not kept.

Column: 41398_2018_194_MOESM1_ESM.docx-0-Gene_Symbol
Caption: are believed to cause neuropsychiatric disorders, including schizophrenia, autism, and mental retardation (Supplementary Table **S1**)  Supplemental clean version
Genes (25): ANKS1B, CACNG2, CTNNB1, CTNND2, DISC1, DLG3, DLG4, DLGAP2, DLGAP3, HOMER1, HOMER2, IQSEC3, LRRC7, MAPT, NLGN3, NLGN4X, PPP1R9B, SHANK2, SHANK3, SPTBN2, SRCIN1, SYNGAP1, TANC1, TUBB, YWHAZ
